Paper: PMC8896464
Gene lists read by software from the paper's tables and supplementary files (Rummagene). Names were converted to human gene symbols, whatever the organism studied; row order is not kept.

Column: supp_gr.275864.121_Supplemental_Tables.xlsx-Supplemental_Table_S20-Unnamed_1
Caption: Supplemental Material
Genes (32): BCL6B CTCF GLIS1 GLIS2 GLIS3 IRF3 IRF4 IRF9 KLF17 MTF1 NFIB NHLH2 PAX1 PAX9 PPARG RARA REST RREB1 TBX19 TBXT THAP11 TP53 TP63 ZIC5 ZNF140 ZNF16 ZNF282 ZNF382 ZNF410 ZNF460 ZNF528 ZNF684
